Paper: PMC3022593
Source: Rummagene, which extracts columns of genes from supplementary tables. Genes are given as human symbols even where the study used another organism, and not in the table's order.

Column: 1476-511X-10-1.nxml--The_top_30_genes_upregulated_by_oxLDL_in_M0
Caption: map where red and green indicated up- and downregulation, respectively (Figure 5). We employed **3**  Genes included in each clusterGene SymbolCHI3L2PARP8MAP4K4CD44CYP27B1SLC1A2CKMT1MYOD1CD40PRKAR2BKIAA0913SNX10HHIPBIRC3ZBTB7CPACRGLCCL23Cluster B.NDNFAM129CNME6TMEM99ATP2B1KIF1ATMEM188PLEKHG4NOXA1CUX1SBNO2TIGD5CTSL2ZNF24STK32CNUDT17CALML4C7orf33FBXO22LINGO1ZMYND19CCR1ATRXFRMD4BCEP164LANCL2UBA5GGCXFOXN3TP53BP1ORC6ST7OGFOD1UBE2BGALNTL4HSPA14PEX13ATP2B2TAAR2HUS1RIC8BDNAJC17TMEM130AP2A2TTTY13AKT1S1WNT3ZNF443TFCP2L1KIAA0355ASAP2C14orf49NFKB2ZNF586RNMTL1FOSL2SATB1ASB6SLC5A3C8orf84MON1BPIGOSTAMCCDC45GYS1RENBPBTDFAM172APIK3R4RSAD1ZNF626CTHCluster C.MXD3CD14BARX1ZNF331GPR54ANP32AC19orf54G0S2SPATA3FOXA2PSORS1C2SNNCDKN2BZNF257ZBTB4CASP2TCTEX1D1FILIP1LUSP52SETD8C13orf31POLD1DNMT3ATGFBIANP32CITGA2BRGS3MARCH1The top functional ontology categoriesCluster A.Cell-mediated Immune ResponseCellular MovementHematological System Development and FunctionImmune Cell TraffickingCardiovascular DiseaseCell CycleDNA Replication, Recombination, and RepairGene ExpressionCellular DevelopmentNervous System Development and FunctionCarbohydrate MetabolismLipid MetabolismSmall Molecule BiochemistryCell Death
Genes (69): ADAMTS10 ADM AGAP3 AKR1C3 APOL6 ARHGAP44 CCL1 CCL19 CCL24 CCL4 CCL4L2 CCL5 CKB COX11 CSF2 CSF2RA CWF19L1 CXCL8 CXCR5 CYP7B1 DAGLA DPYSL3 EPSTI1 EREG GSTM3 IDO1 IFI44L IFIT1 IFIT2 IFIT3 IFIT5 IL1B INHBA INPP4A IREB2 ISG20 KCP KLHL21 KRABD4 LZTR1 MAFG METTL25B MON1B MX2 NOL12 NT5E OR9I1 OSGIN1 PIP4K2A PLSCR1 POPDC3 PTGS2 RAB43 RHOF RSAD2 SERPINB2 SFT2D3 SGPP2 STAM TM4SF1 TMEM255A TNFAIP6 TNFRSF4 TNFRSF9 TRIM16 UBR2 USP18 VNN1 ZFAT

Column: 1476-511X-10-1.nxml--Cluster_A
Genes (113): ACTMAP AKT1S1 ANP32A AP2A2 ARB2A ASAP2 ASB6 ATP2B1 ATP2B2 ATRX BARX1 BIRC3 BTD C7orf33 CALML4 CASP2 CCL23 CCR1 CD14 CD40 CD44 CDKN2B CEP164 CEP95 CHI3L2 CNEP1R1 CTH CTSV CUX1 CYP27B1 DNAJC17 DNMT3A DYNLT5 FBXO22 FILIP1L FOSL2 FOXA2 FOXN3 FRMD4B G0S2 GALNT18 GARRE1 GGCX GYS1 HHIP HSPA14 HUS1 ITGA2B KIF1A KISS1R KMT5A LACC1 LANCL2 LINGO1 MAP4K4 MARCHF1 MON1B MRM3 MXD3 MYOD1 NDN NFKB2 NIBAN3 NME6 NOXA1 NUDT17 OGFOD1 ORC6 PACRGL PAN2 PARP8 PEX13 PIGO PIK3R4 PLEKHG4 POLD1 PRKAR2B PSORS1C2 RENBP RGS3 RIC8B RSAD1 SATB1 SBNO2 SBSPON SLC1A2 SLC5A3 SNN SNX10 SPATA3 ST7 STAM STK32C SYNE3 TAAR2 TFCP2L1 TGFBI TIGD5 TMEM130 TP53BP1 UBA5 UBE2B WNT3 ZBTB4 ZBTB7C ZMYND19 ZNF24 ZNF257 ZNF331 ZNF443 ZNF586 ZNF626 ZSWIM8
